Paper: PMC9528698 (part 21 of 51)
Source: Rummagene, which extracts columns of genes from supplementary tables. Genes are given as human symbols even where the study used another organism, and not in the table's order.

Column: NIHMS1835045-supplement-Supp_table_24.xlsx-control_PKP2-Gene
Genes (395): ABCF1, ABLIM3, ADA, ADAM23, ADAMTS4, ADAMTS9, ADCY4, ADCY6, ADCYAP1R1, ADGRE5, AGBL5, AHI1, AK9, ALKBH2, ALPK2, ANGPT2, ANGPTL2, AP1S2, AP5Z1, APEX1, APOBEC2, APOE, AQP7, ARHGEF2, ARHGEF40, ARID5A, ARPC1B, ARPC5, ATP1B1, BAHCC1, BBLN, BCAM, BCAS4, BCL3, BHLHE40, BICDL1, BTBD19, BZW2, C14orf119, C8orf33, CALHM2, CAPN1, CAV1, CCL2, CD44, CDC37, CDC42EP1, CDH20, CDK18, CENPO, CFAP161, CHRD, CHSY1, CIAO1, CLIP2, CLK2, CLSTN3, CLVS2, CMTM7, COL12A1, COL3A1, COL6A2, COPS6, CREB3, CSF1, CSF1R, CSKMT, CTSB, CWC25, DAPK2, DCHS2, DDIT3, DDX39A, DIAPH3, DIO2, DLG4, DMAC2, DNAAF2, DNAH17, DNMT1, DNTTIP2, DOCK6, DRC2, DUS2, E2F5, ECE1, EDNRA, EHD2, EIF2S2, EIF3J, ELK3, EMILIN2, ENPEP, EPHA2, ESRRA, FADS1, FAM110B, FAM20A, FAM43A, FAM50A, FBLIM1, FGF12, FHOD1, FJX1, FKBP10, FLOT1, FOXS1, FSD2, G0S2, GGCX, GGT5, GNL3, GPANK1, GPATCH2, GPER1, GPR176, GRIK1, GSTK1, GSTZ1, GUCY1A1, HAPLN3, HES1, HEXIM1, HGF, HIC1, HILPDA, HNRNPAB, HOOK2, IER5L, IFI16, IFIT2, IFIT3, IKBIP, IL18, IMP4, ISYNA1, ITGA3, ITPKB, ITPRID1, KANK2, KAZN, KCNQ1, KIAA0040, KLF10, KLHL31, KNG1, KNOP1, L3HYPDH, LAT2, LBH, LDHA, LEAP2, LGALS2, LIPA, LMNA, LMOD3, LOXL2, LRP4, LRRC23, LRRC32, LRRC39, MAP1A, MAP2K3, MAP3K8, MAPK3, MAPT, MATCAP1, MCAM, MCFD2, MCRS1, MED29, MEF2C, MEST, MGLL, MGP, MICALL2, MIDN, MOV10, MPDU1, MPG, MRPL32, MRPL34, MSC, MT-ND2, MT-ND3, MTCH1, MUS81, MYBBP1A, MYC, MYH6, MYL6, MYL7, MYO1H, NAB1, NAB2, NARS1, NAV1, NEURL1, NFE2L3, NGF, NGFR, NHSL2, NID2, NKAPL, NKIRAS1, NMT1, NOCT, NOTCH3, NRARP, NRSN2, NUAK1, NUTF2, OAF, OLFM2, OPA3, ORMDL1, OSBPL10, OSMR, OTUB1, PACSIN3, PALM, PAM16, PCOLCE, PDE10A, PDE1A, PDE6C, PDGFRB, PDIA5, PDLIM7, PFKFB2, PGCKA1, PHLDB3, PIP4K2C, PKD1L3, PKD2L2, PLA2G2A, PLAC9, PLCG2, PLEKHA4, PLEKHG3, PLK3, PLXNC1, PML, PNKP, POLR2B, PPA1, PPP1R17, PPP1R18, PPP1R1C, PPP1R3B, PPP1R3C, PPP4C, PRKACA, PROCR, PROSER3, PRR13, PTDSS1, PTGES2, PTGIR, PTMA, PTP4A3, PTPA, PTPRE, PTRH2, QPCTL, RAB26, RAB3D, RAB6B, RAD23A, RARA, RARRES1, RASL12, RCC2, REC114, RELB, REM1, REXO4, RGS3, RHBDD2, RHBDD3, RHD, RMND1, RNF122, RNF212B, RNF24, RPL13A, RPL22L1, RPL27A, RPLP0, RPLP2, RPS18, RPS29, RWDD1, SCAMP3, SEC24D, SERPINE3, SGMS2, SH2B3, SH2D3C, SHISA5, SLC16A7, SLC25A39, SLC29A1, SLC2A4, SLC2A6, SLC47A1, SLC51A, SLC52A2, SLC5A9, SLC60A1, SLC6A9, SLC7A5, SLC7A6OS, SLC8B1, SLC9A5, SMC1B, SMDT1, SMYD1, SNCG, SNRPD2, SOCS3, SOCS5, SON, SORBS3, SOX4, SPAG1, SPHK2, SPHKAP, SPRTN, SPRY1, SRA1, SRC, SRD5A3, SREBF1, SRPX2, SSTR2, ST3GAL5, ST8SIA1, STAC, STAMBPL1, STARD8, STAT3, STK40, SURF6, SYNGAP1, SYPL2, TBX20, TBX3, TCEAL9, TEAD4, TECRL, TES, TEX14, TGFBI, THBS4, THOC6, TIGAR, TIMM17A, TIMM8B, TIMP1, TINAGL1, TM4SF1, TMEM165, TMEM214, TMEM63A, TMEM87B, TNFRSF1A, TNFRSF1B, TOMM40, TP53I11, TPM2, TPRG1, TRMT10C, TSPAN15, TSPAN16, TTC7A, TTYH1, TUBA1B, TUBB, TUBB4B, TYMP, VASN, VASP, VSIR, WDR46, WDR77, YARS1, ZBTB6, ZNF22, ZNF385A, ZNF423, ZNF521, ZNF697, ZNF707, ZYX

Column: NIHMS1835045-supplement-Supp_table_24.xlsx-control_PVneg-Gene
Genes (1272): A4GALT, AAMP, ABCF3, ABLIM1, ABT1, ACAA1, ACADVL, ACAT2, ACE2, ACOT2, ACP2, ACTB, ACTC1, ACTG1, ACTN2, ADA, ADAM23, ADAMTS5, ADAMTS9, ADCYAP1R1, ADH1B, ADIRF, ADISSP, ADPRHL1, ADRA2B, ADRB1, ADRM1, AGBL1, AGPAT2, AGT, AHI1, AIMP2, AKR1B1, ALAD, ALG3, ALKBH2, ALPK2, ANAPC1, ANAPC11, ANAPC13, ANKRD2, ANKRD37, ANTKMT, ANXA2, AP1B1, AP2M1, AP2S1, AP5Z1, APBB1, APEX1, APOBEC2, APOD, APOE, APOO, APRT, AQP1, AQP7, ARAF, ARF1, ARF5, ARF6, ARFIP2, ARFRP1, ARHGDIA, ARL1, ARL6IP4, ARL6IP5, ARLN, ARMCX1, ARMCX3, ARMCX6, ARPC1B, ARPC5, ARPC5L, ARSB, ATAD3A, ATAT1, ATF4, ATF6B, ATP1B1, ATP2C2, ATP5F1A, ATP5F1B, ATP5F1D, ATP5F1E, ATP5IF1, ATP5MC1, ATP5MC2, ATP5MC3, ATP5ME, ATP5MG, ATP5MJ, ATP5MK, ATP5PB, ATP5PD, ATP5PF, ATP6AP1, ATP6AP2, ATP6V0B, ATP6V0D1, ATP6V1F, ATP6V1G1, ATRAID, AUP1, AURKAIP1, AXL, B3GAT2, B4GALNT1, BAG1, BAG6, BAX, BCAM, BCAP31, BCAS2, BCAS4, BCKDK, BCL10, BCL7B, BCO2, BGN, BHLHE40, BICDL1, BLOC1S4, BMX, BOLA3, BRIX1, BRK1, BRMS1, BSG, BTF3, BUD31, C14orf119, C14orf180, C1QBP, C1R, C1orf35, C1orf54, C2orf68, C3, C6orf47, C8orf33, CACNB1, CADM1, CALHM2, CAMK1, CAP1, CAPN1, CARD19, CAVIN2, CAVIN3, CBR1, CBX3, CBX6, CC2D1A, CCDC107, CCDC137, CCDC174, CCDC183, CCDC85B, CCL2, CCNG1, CCR10, CCT6A, CCT7, CD151, CD164, CD248, CD2BP2, CD38, CD63, CD9, CDC37, CDC42EP1, CDC42EP2, CDH2, CDH20, CDH4, CDK2, CDK2AP2, CDK4, CDK5RAP3, CDON, CEBPB, CENPT, CENPX, CERS2, CFAP410, CFD, CFL1, CHCHD1, CHCHD10, CHCHD2, CHMP2A, CHMP3, CHRAC1, CHRD, CHRM2, CHST2, CHST9, CIAO1, CIAO2B, CIB1, CISD3, CKAP4, CKB, CKM, CKMT2, CLEC11A, CLIC1, CLNK, CLPP, CLTB, CMYA5, CNPPD1, CNPY4, CNTNAP5, COA6, COASY, COCH, COL1A1, COL6A2, COLEC11, COMTD1, COPB2, COPE, COPG1, COPS6, COPS8, COPS9, COQ10A, COQ10B, CORO1B, COX4I1, COX5A, COX5B, COX6A2, COX6B1, COX6C, COX7A1, COX7A2, COX7B, COX7C, COXFA4, COXFA4L2, CREB3, CRIP2, CRYAB, CRYM, CSKMT, CST3, CTNND2, CTSA, CTSB, CTSL, CUEDC2, CUTA, CWC15, CWC25, CXCR4, CYB5R3, CYBA, CYC1, CYCS, CYGB, DAD1, DARS2, DAXX, DAZAP2, DCC, DCTN3, DCTN6, DDA1, DDAH2, DDIT3, DDOST, DDRGK1, DDT, DDX18, DDX39A, DDX56, DES, DHPS, DHRS4L2, DLGAP3, DMAC2, DNAAF2, DNAH10, DNAJB9, DNAJC4, DNAJC8, DOK1, DPAGT1, DPCD, DPF3, DPH3, DPM2, DPP7, DRAP1, DRC2, DSCAM, DUS2, DUS3L, DVL2, DXO, DYNLL1, DYNLRB1, ECE1, ECH1, ECM1, EDF1, EEF1B2, EEF2, EFNA5, EHD2, EI24, EID1, EIF1, EIF1AX, EIF1B, EIF2B4, EIF2B5, EIF3G, EIF3I, EIF3K, EIF4A1, EIF4A2, EIF5A, EIF5B, ELOB, ELOF1, ELP5, EMC10, EMC6, EMC7, EMD, EMILIN1, EML3, EMP3, ENO1, ENO3, ENPEP, ENTPD2, ENTREP3, EPHA6, EPHX1, EPOR, ERGIC3, ERH, ESAM, ESRRA, ESRRG, ETFB, FABP5, FADS1, FAM162A, FAM32A, FAM43A, FAM50A, FANCD2, FARSA, FASTK, FASTKD4, FAU, FBXW5, FDFT1, FDPS, FERMT3, FGF12, FHL2, FHOD1, FHOD3, FIS1, FJX1, FKBP2, FKBP8, FLNC, FLT3, FLYWCH2, FRG1, FRMD5, FSD2, FTH1, FTL, FUNDC2, FURIN, FXYD5, FYRD1, G0S2, GABARAPL2, GABBR2, GADD45B, GADD45GIP1, GALK1, GALNT17, GALNTL6, GAPDH, GAS1, GCLM, GCNT2, GET3, GGT5, GHITM, GJA1, GJA4, GLA, GLUL, GNB2, GNG11, GNG5, GNL3, GOT1, GPAA1, GPANK1, GPAT2, GPC1, GPC5, GPER1, GPS2, GPX3, GPX4, GRAMD1B, GREB1L, GRIK1, GRINA, GRN, GSS, GSTK1, GSTM3, GSTP1, GTF2F1, GTF3A, GTF3C6, GUK1, GUSB, H2AJ, H2AZ1, H3-3B, HACL2, HAX1, HDAC1, HES1, HEXB, HEY2, HIC1, HIGD1B, HILPDA, HINT1, HINT2, HLA-A, HMBS, HMCES, HMGN3, HNRNPA0, HNRNPA1, HNRNPH2, HOOK2, HOXB2, HRC, HSBP1, HSD17B10, HSF1, HSP90AB1, HSPA13, HSPB1, HSPB3, HSPB7, HYAL2, IDH2, IDH3B, IDH3G, IFITM2, IFITM3, IFRD2, IGFBP5, IGFBP6, IK, IKBIP, IKBKG, ILF2, IMP4, IMPDH2, IRF2BPL, ISCU, ISOC2, ISYNA1, ITPRID1, ITPRIP, JAGN1, JMJD6, JOSD2, JTB, JUP, KANK3, KAT5, KAZN, KBTBD12, KCNJ6, KCNJ8, KCNQ1, KDELR1, KGD4, KIF22, KLF10, KLHDC3, KLHDC8B, KLHL31, KNG1, KRT10, LAMA1, LAMTOR1, LAMTOR2, LAMTOR3, LAMTOR4, LAMTOR5, LAPTM4A, LDHA, LDHB, LGALS1, LGALS2, LINGO2, LIPE, LMAN2, LMF2, LMNA, LMOD3, LPAR6, LRCH4, LRP4, LRRC2, LRRC32, LRRC39, LRRC59, LRRC9, LRRN1, LSM1, LSM10, LSM3, LSM4, LSM5, LYSMD2, LYSMD3, M6PR, MAF1, MAGED2, MAGEF1, MAGEH1, MAN2B1, MANBAL, MAP1A, MAP3K19, MAP7D1, MAPK3, MAPKAPK3, MCFD2, MCRIP1, MCRIP2, MCRS1, MDH2, MED9, MEST, METTL26, MFGE8, MGAT4C, MGP, MGST1, MICOS13, MID1IP1, MIEN1, MLF2, MLIP, MLX, MMP14, MOB4, MORF4L2, MOV10, MPC2, MPDU1, MPG, MPP3, MRGPRF, MROH8, MRPL14, MRPL15, MRPL2, MRPL20, MRPL21, MRPL28, MRPL32, MRPL34, MRPL36, MRPL4, MRPL41, MRPL43, MRPL47, MRPL50, MRPL51, MRPL54, MRPL55, MRPL57, MRPS10, MRPS11, MRPS12, MRPS18B, MRPS21, MRPS26, MRPS34, MRPS7, MRTO4, MSC, MT-CO1, MT-CO2, MT-CYB, MT-ND2, MT-ND4, MT1A, MT1X, MT2A, MTCH1, MTFR1L, MTLN, MTUS2, MTX1, MXRA8, MYBBP1A, MYBPC3, MYC, MYDGF, MYG1, MYH6, MYH7, MYH7B, MYL3, MYL6, MYL7, MYL9, MYLK3, MYO18B, MYOM2, MYOM3, MYOZ2, MYPN, MZT1, NAB2, NACA, NAPA, NARS1, NAT9, NAV1, NAXE, NBL1, NCAM1, NCBP2AS2, NCSTN, NDRG2, NDRG4, NDUFA1, NDUFA12, NDUFA2, NDUFA6, NDUFAB1, NDUFAF3, NDUFAF4, NDUFAF8, NDUFB1, NDUFB10, NDUFB11, NDUFB2, NDUFB3, NDUFB4, NDUFB7, NDUFB9, NDUFC1, NDUFS2, NDUFS3, NDUFS5, NDUFS6, NDUFS7, NDUFS8, NDUFV1, NEBL, NELFE, NEURL1, NEURL2, NFKBIA, NFKBIB, NFKBIL1, NGF, NHP2, NID2, NIP7, NKAPL, NMRK2, NOA1, NOL7, NONO, NOP10, NOP16, NOP53, NOP56, NPEPL1, NPRL2, NPTX2, NRAP, NRSN2, NT5C, NT5DC2, NUBP2, NUCB1, NUDC, NUDT22, NUPR1, NUTF2, OAZ2, OCEL1, OLFM2, ORMDL2, OS9, OST4, OTUB1, OXA1L, P3H1, P3H3, P4HB, PABPC1, PACRG, PACSIN3, PALM, PANK4, PARK7, PCBP1, PCBP3, PCIF1, PCOLCE, PDCD5, PDE10A, PDE6C, PDGFRB, PDHB, PEBP4, PES1, PEX16, PFDN2, PFDN5, PFDN6, PFKFB2, PFKM, PFN1, PGAM1, PGAM2, PGBD5, PGCKA1, PGK1, PGM1, PHACTR1, PHB2, PHF1, PHF5A, PHGDH, PHKG2, PHLDA1, PHPT1, PIH1D1, PIK3C2G, PIP4K2C, PIP4P1, PIP4P2, PKM, PKP2, PLA2G2A, PLAC9, PLCB3, PLEKHA6, PLEKHA7, PLET1, PLIN2, PLK3, PLN, PLP2, PLPBP, PLPPR2, PMM1, PMPCA, PMVK, PNKP, PNRC1, PNRC2, POLD2, POLDIP2, POLR1F, POLR2C, POLR2E, POLR2G, POLR2J, POLR2K, POLR2L, POLR2M, POMP, POP4, POPDC2, POR, PPCS, PPIA, PPIB, PPIL3, PPP1CA, PPP1R11, PPP1R14A, PPP1R14C, PPP1R16A, PPP1R18, PPP1R1C, PPP1R3C, PPP4C, PPT1, PQBP1, PRDX1, PRDX3, PRDX4, PRDX5, PRDX6, PRELID1, PRKAG1, PRKAR1A, PRKCSH, PRMT1, PRNP, PROCR, PROSER3, PRPF31, PRR13, PRXL2C, PSAP, PSMA4, PSMA7, PSMB1, PSMB3, PSMB4, PSMB5, PSMB6, PSMC1, PSMC3, PSMC4, PSMC5, PSMD2, PSMD3, PSMD4, PSMD7, PTDSS1, PTGES2, PTMA, PTMS, PTP4A3, PTPA, PTPRO, PUF60, PYURF, QTRT1, RAB13, RAB26, RAB34, RAB5IF, RAB6B, RABAC1, RABGGTB, RACK1, RAD23A, RALYL, RAMP1, RAN, RANBP1, RANGRF, RAPGEFL1, RARRES1, RASD1, RASGRP2, RASSF1, RBFOX1, RBIS, RBM3, RBM42, RBM8A, RCC1, RELA, RETREG2, RFXANK, RGL3, RGS3, RHBDD2, RHBDD3, RHOC, RHOG, RHOT2, RIC8A, RING1, RNF126, RNF167, RNF181, RNF212B, RNF5, RNH1, RO60, ROBO2, ROMO1, RPL10, RPL10A, RPL11, RPL12, RPL13, RPL13A, RPL14, RPL15, RPL18, RPL19, RPL21, RPL22L1, RPL23, RPL23A, RPL24, RPL27, RPL27A, RPL28, RPL29, RPL3, RPL31, RPL32, RPL34, RPL35, RPL35A, RPL36, RPL36AL, RPL37A, RPL38, RPL3L, RPL4, RPL41, RPL5, RPL6, RPL7, RPL7A, RPL8, RPLP0, RPLP1, RPLP2, RPS11, RPS12, RPS13, RPS14, RPS15, RPS15A, RPS16, RPS18, RPS19, RPS19BP1, RPS2, RPS20, RPS21, RPS23, RPS25, RPS27, RPS27A, RPS28, RPS29, RPS3, RPS5, RPS6, RPS7, RPS8, RPS9, RPSA, RRAGA, RSL1D1, RSL24D1, RTL8A, RTRAF, RUVBL1, RUVBL2, RXRB, RYR2, S100A11, S100A4, S100A6, SAMD12, SAP18, SAT1, SAT2, SBDS, SCAMP3, SCAND1, SCGN, SCN5A, SCNM1, SCOC, SCUBE3, SDC4, SDCBP, SDF2, SDF4, SDR39U1, SEC61B, SEC61G, SEC62, SELENOK, SELENOM, SELENOS, SELENOT, SEPHS2, SERF2, SERP1, SERTAD3, SF3A2, SF3B2, SF3B6, SGCD, SGCG, SH2D3C, SH3BGRL3, SH3GL2, SH3RF2, SHARPIN, SHC4, SHKBP1, SHMT2, SIGIRR, SIRT6, SIVA1, SKIC2, SKP1, SLC16A1, SLC25A11, SLC25A3, SLC25A39, SLC25A4, SLC25A5, SLC25A6, SLC29A1, SLC2A4, SLC2A6, SLC35B1, SLC35B2, SLC38A4, SLC39A1, SLC39A13, SLC39A7, SLC41A1, SLC47A1, SLC48A1, SLC4A3, SLC51A, SLC52A2, SLC5A9, SLC60A1, SLC75A1, SLC7A6, SMDT1, SMIM30, SMYD1, SNAPC1, SNAPIN, SNCG, SNRPA, SNRPB, SNRPB2, SNRPC, SNRPD1, SNRPD2, SNRPE, SNRPG, SNU13, SNX17, SNX3, SORCS1, SPAG16, SPAG7, SPARC, SPCS1, SPCS2, SPDYE16, SPDYE2, SPDYE5, SPHKAP, SPNS1, SPON2, SPSB3, SRI, SRP14, SRPRA, SRPX2, SRSF2, SRSF3, SRSF5, SRSF8, SS18L2, SSNA1, SSR2, SSR4, SSRP1, SSTR2, SSU72, ST3GAL5, STOML1, STOML2, STUB1, STX10, STX3, STX4, SUMF2, SUMO1, SUMO3, SUN2, SURF4, SUSD2, SVBP, SWI5, SYDE1, SYF2, SYP, TAF13, TAF6L, TAF7, TAGLN2, TBCB, TBCC, TCAP, TCEA2, TCEAL1, TCEAL8, TCEAL9, TCIRG1, TCP1, TECR, TECRL, TENM2, TF, TFAM, TGFB1I1, THAP7, THBS4, THOC6, THSD4, TIMM13, TIMM17A, TIMM17B, TIMM44, TIMM8B, TIMP1, TINAGL1, TINF2, TLNRD1, TM2D3, TM4SF1, TMA7, TMBIM6, TMED2, TMED4, TMED9, TMEFF2, TMEM120A, TMEM128, TMEM132D, TMEM134, TMEM147, TMEM178B, TMEM18, TMEM208, TMEM214, TMEM223, TMEM258, TMEM38A, TMEM50A, TMSB4X, TMUB1, TNFRSF12A, TNFRSF1A, TNFRSF1B, TNIP2, TNNT2, TOB1, TOMM40, TP53I11, TPGS1, TPI1, TPM2, TPP1, TPPP3, TPRG1, TRABD, TRAPPC2L, TRDN, TRIM54, TRIM63, TRIR, TRMT10C, TRMT112, TRPT1, TSN, TSPAN15, TSPAN16, TSPAN18, TSPO, TSSC4, TTC7A, TTYH1, TUBA1A, TUBA1B, TUBB, TUBB2A, TUBB4B, TUBG1, TUFM, TUSC2, TXN, TXN2, TXNRD1, UBA52, UBB, UBL5, UBXN1, UBXN6, UFC1, ULK3, UQCC3, UQCR10, UQCRB, UQCRC1, UQCRFS1, UQCRQ, URM1, UROD, USE1, USH2A, USP2, USP39, USP5, UTP3, UXT, VASN, VASP, VCP, VDAC1, VDAC2, VDAC3, VMA12, VPS28, VPS4A, VSIG2, VSIR, WDR18, WDR45, WDR46, WDR54, WDR55, WDR74, WDR76, WDR77, WNT6, XIRP2, YIF1A, YIPF2, YIPF3, YKT6, ZFAND2B, ZMAT2, ZNF219, ZNF22, ZNF385A, ZNF428, ZNF521, ZNF565, ZNF830, ZNF90, ZNHIT1, ZYX

Column: NIHMS1835045-supplement-Supp_table_24.xlsx-control_RBM20-Gene
Genes (763): A4GALT, ACP2, ACTB, ADA, ADAMTS5, ADAMTS9, ADCY4, ADCYAP1R1, ADISSP, ADRB1, ADRM1, AGBL1, AGPAT2, AGT, AKR1A1, ALG3, ALKBH2, ANAPC1, ANAPC11, ANAPC13, ANGPT2, ANGPTL2, ANKRD2, ANKRD37, ANKRD40, ANXA2, AP2M1, AP2S1, APEX1, APOBEC2, APOD, APOE, APRT, AQP1, AQP7, ARAF, ARF6, ARFRP1, ARHGDIA, ARL6IP5, ARMH1, ARPC5L, ASAH1, ATAD3A, ATAT1, ATOX1, ATP1B1, ATP2C2, ATP5F1A, ATP5F1D, ATP5F1E, ATP5IF1, ATP5MC1, ATP5MC2, ATP5ME, ATP5MG, ATP5MJ, ATP5MK, ATP5PD, ATP5PF, ATP6AP2, ATP6V1F, ATP6V1G1, AUP1, AURKAIP1, B2M, B3GAT2, BAG1, BCAP31, BCAS2, BGN, BHLHE40, BICDL1, BLOC1S4, BOLA3, BRIX1, BRK1, BSG, C14orf119, C1QBP, C3, CADM1, CALHM2, CALN1, CARD19, CAV1, CAVIN2, CAVIN3, CBR1, CCDC124, CCDC196, CCL2, CCR10, CD151, CD44, CD63, CDC42EP2, CDH13, CDH4, CDH8, CDON, CEBPB, CEP41, CFAP92, CFD, CFL1, CHCHD10, CHCHD2, CHRAC1, CHRM2, CHST9, CHSY1, CIB1, CISD3, CKAP4, CKM, CKMT2, CLIC1, CLIP2, CLNK, CLSTN3, CNPPD1, COA3, COL15A1, COL1A1, COL5A3, COL6A2, COL6A3, COMMD6, COMTD1, COPS6, COPS9, CORO1B, CORO2B, COX4I1, COX5A, COX5B, COX6A2, COX6B1, COX6C, COX7A1, COX7A2, COX7B, COX7C, COXFA4, COXFA4L2, CREB3, CRHR2, CRISPLD2, CSF1, CSMD1, CTNNA2, CUTA, CXCR4, CYB5R3, CYC1, CYGB, CYRIA, DAD1, DAPK2, DBI, DCC, DCHS2, DCTN6, DDIT3, DDIT4, DDT, DENND2A, DHRS4L2, DISC1, DMAC2, DNAJB9, DPAGT1, DRAP1, DUS2, DUS3L, EDA, EFCAB5, EHD2, EID1, EIF1AX, EIF3K, EIF5A, EIPR1, EMC10, EMC4, EMC6, EMC7, EMILIN1, EMP3, ENO1, ENTPD2, EPHA2, EPHX1, ERH, ESRRA, FAM43A, FAM50A, FARSA, FAU, FGF12, FIS1, FJX1, FLNC, FLYWCH2, FSD2, FXYD5, G0S2, GABBR2, GADD45GIP1, GALNTL6, GAPDH, GAR1, GAS1, GCNT2, GET3, GGACT, GGT5, GJA1, GLA, GLOD4, GNG11, GNG5, GPANK1, GPAT2, GPC5, GPER1, GPI, GPS2, GPX3, GRIK1, GRIN3A, GRIP1, GSE1, GSTK1, GSTP1, GTF2F1, GTF3C4, GTF3C6, H1-0, H2AC6, HCFC1R1, HES1, HIC1, HINT2, HMBS, HNRNPA0, HOOK2, HSD17B10, HSPA13, HSPA1B, HSPB3, HSPB7, HSPBP1, HTATIP2, ICMT, IDH2, IDH3B, IFI6, IFIT3, IFITM2, IFITM3, IGFBP5, IKBIP, IL32, IMP3, IMP4, IMPDH2, IRF1, IRF2BPL, ISG15, ISOC2, ISYNA1, ITPKB, ITPRID1, JTB, JUP, KANK3, KAZN, KCNJ6, KCNJ8, KCNQ1, KLF10, KLHL31, KNG1, LAMA1, LAMTOR1, LAMTOR3, LAMTOR5, LAPTM4A, LDHA, LDHB, LGALS1, LIPE, LMNA, LMOD3, LRP4, LRRC2, LRRC32, LRRC9, LSM1, LSM4, LSM7, LY6E, LYSMD2, LZTS1, MAGED2, MAGEF1, MAGEH1, MAP3K19, MAPKAPK3, MAPT, MARCKS, MCC, MCF2L2, MCFD2, MCRIP2, MDH2, MEST, MFGE8, MGLL, MGST1, MICOS13, MID1IP1, MKRN3, MME, MOV10, MPDU1, MPG, MRGPRF, MRPL14, MRPL15, MRPL24, MRPL32, MRPL47, MRPL51, MRPL52, MRPL54, MRPL55, MRPS12, MRPS18A, MRPS18B, MRPS21, MSC, MSMO1, MT-ATP6, MT-CO2, MT-CYB, MT-ND1, MT-ND2, MT-ND3, MT-ND4, MTUS2, MTX1, MTX3, MYBBP1A, MYBPC3, MYC, MYDGF, MYG1, MYH6, MYH7, MYH7B, MYL3, MYL6, MYO10, MYOM3, MYOZ2, NAB2, NABP1, NALF1, NARS1, NAV1, NAXE, NCBP2AS2, NCKAP5, NDUFA1, NDUFA12, NDUFA2, NDUFA6, NDUFAB1, NDUFAF1, NDUFAF3, NDUFB11, NDUFB2, NDUFB3, NDUFB4, NDUFB6, NDUFB7, NDUFC1, NDUFS3, NDUFS5, NDUFS6, NDUFS7, NELFE, NEURL1, NFE2L3, NGF, NHP2, NID2, NMRK2, NOP10, NOP53, NOTCH3, NPC2, NRAP, NRSN2, NTM, NUAK1, NUTF2, OAF, OAZ2, OCEL1, OLFM2, OOEP, ORMDL2, OTUB1, OXA1L, P4HB, PACRG, PACSIN3, PANX1, PCBP1, PCBP3, PCDH1, PCDH11X, PCOLCE, PDE7B, PDGFRB, PDHB, PEMT, PES1, PEX10, PEX16, PFDN5, PFKFB2, PFKM, PFN1, PGAM2, PGCKA1, PGM1, PHGDH, PIK3C2G, PIP4K2C, PKIA, PKM, PKP2, PLAC9, PLEKHA6, PLEKHA7, PLN, PLP2, PMVK, PNKP, PNRC1, POLD2, POLR2G, POLR2K, POLR2M, POMP, POPDC2, PPIA, PPIB, PPP1CA, PPP1R11, PPP1R14A, PPP1R17, PPP1R18, PPP1R1C, PPP1R3B, PPP1R3C, PQBP1, PRADC1, PRDX1, PRELID1, PRXL2C, PSMA4, PSMA7, PSMB3, PSMB5, PSMB6, PSMC3, PSMC4, PSMC5, PSME1, PTDSS1, PTGES2, PTMA, PTP4A3, PTPA, PTPRE, PTPRO, PXDNL, PYURF, RAB26, RAB3D, RAB6B, RABAC1, RACK1, RAD23A, RALYL, RAN, RAPGEFL1, RARA, RARRES1, RASD2, RBFOX1, RBM42, RBM8A, RCC1, RCN1, RETREG2, RETSAT, REV3L, RHBDD2, RHOC, RHOG, RNF139, RNF181, RNF212B, RNF5, ROMO1, RPF1, RPL10A, RPL11, RPL13, RPL13A, RPL14, RPL15, RPL18, RPL19, RPL21, RPL22L1, RPL23, RPL23A, RPL27, RPL27A, RPL29, RPL3, RPL31, RPL32, RPL34, RPL35, RPL35A, RPL36, RPL36AL, RPL37A, RPL38, RPL4, RPL41, RPL6, RPL7, RPL7A, RPL8, RPLP0, RPLP1, RPLP2, RPS11, RPS13, RPS14, RPS15, RPS15A, RPS16, RPS18, RPS19, RPS19BP1, RPS2, RPS20, RPS23, RPS24, RPS25, RPS26, RPS27, RPS27A, RPS28, RPS29, RPS5, RPS6, RPS8, RPSA, RSL1D1, RUVBL1, RUVBL2, S100A10, S100A11, S100A4, S100A6, SCAMP3, SCOC, SCUBE3, SELENOK, SELENOM, SEPHS2, SEPTIN9, SERF2, SERTAD3, SF3B5, SF3B6, SGMS2, SH2D3C, SH3BGRL3, SH3GL2, SH3RF2, SHC4, SHISA5, SHMT2, SLC12A7, SLC25A39, SLC25A5, SLC25A6, SLC29A1, SLC2A4, SLC2A6, SLC35B1, SLC35B2, SLC35F2, SLC38A7, SLC39A7, SLC41A1, SLC47A1, SLC5A9, SLC6A9, SLC7A5, SMC1B, SMDT1, SMG6, SMIM10, SMIM30, SMPX, SMYD1, SNAPC1, SNCG, SNRPB, SNRPB2, SNRPD2, SNRPE, SNRPF, SNRPG, SNX33, SOCS3, SOCS5, SORCS1, SPAG16, SPAG7, SPCS1, SPDYE1, SPDYE16, SPDYE2, SPDYE5, SPHKAP, SPNS1, SPON2, SPRY1, SRC, SREBF1, SRPX, SRPX2, SSR2, SSR4, SSTR2, ST3GAL5, ST8SIA1, STARD8, STXBP6, SUMF2, SUMO3, SUPT4H1, SUSD2, SYF2, TAF6L, TAGLN2, TBCB, TBCC, TCEAL8, TCEAL9, TECRL, TENM2, TEX14, TEX264, TF, TFPI, TFRC, TGIF1, THBS4, THOC6, TIMM13, TIMM8B, TIMP1, TLNRD1, TM4SF1, TMA7, TMED2, TMED3, TMED9, TMEFF2, TMEM11, TMEM147, TMEM160, TMEM184B, TMEM214, TMEM219, TMEM258, TMEM273, TMEM69, TMSB10, TNFAIP8, TNFRSF12A, TNFRSF1A, TNFRSF1B, TNNC1, TNNT2, TOMM40, TP53I11, TPGS1, TPPP3, TRAPPC1, TRDN, TRIR, TRMT112, TSPAN15, TSPAN16, TSPO, TSSC4, TTC7A, TTYH1, TUBA1B, TUBB, TUBB2A, TUBB4B, TUBG1, TUFM, TXNDC15, TXNRD1, UBA52, UBASH3B, UBL5, UBQLN2, UMPS, UQCC3, UQCR10, UQCRB, UQCRC1, UQCRQ, USP39, USP5, VASN, VMA12, WDR45, WDR54, WDR55, WDR74, XIRP2, YIF1A, YIPF2, ZMAT2, ZNF2, ZNF22, ZNF3, ZNF385A, ZNF521, ZNF563, ZNF565, ZNF90

Column: NIHMS1835045-supplement-Supp_table_24.xlsx-control_TTN-Gene
Genes (885): A4GALT, ABT1, ACADVL, ACP2, ACTB, ACTG1, ADA, ADAMTS4, ADAMTS5, ADAMTS9, ADCY4, ADCYAP1R1, ADH1B, ADIRF, ADISSP, ADRB1, ADRM1, AGBL1, AGPAT2, AGT, AKR1A1, AKR1B1, ALG3, ALKBH2, ALPK2, AMPD1, ANAPC1, ANGPT2, ANGPTL4, ANKRD37, ANXA5, AOC3, AP2M1, AP2S1, APEX1, APOD, APOE, APRT, AQP1, ARAF, ARF5, ARF6, ARFIP2, ARFRP1, ARHGAP29, ARHGDIA, ARID3A, ARID5A, ARL16, ARL6IP5, ARLN, ARPC1B, ARPC5L, ASAH1, ATAD3A, ATG101, ATP1B1, ATP1B3, ATP2C2, ATP5F1D, ATP5ME, ATP5MK, ATP6AP1, ATP6AP2, ATP6V0B, ATP6V0D1, ATP6V1F, ATP6V1G1, AUP1, AURKAIP1, AXL, B2M, B3GAT2, B4GALNT1, BAD, BANF1, BANK1, BASP1, BCAM, BCAP31, BCKDK, BCL3, BCS1L, BGN, BHLHE40, BICDL1, BIN3, BMX, BOLA3, BPGM, BRIX1, BRK1, BRMS1, BSG, BTBD19, BTF3, C12orf57, C14orf119, C14orf180, C19orf53, C1GALT1C1, C1QBP, C1R, C1S, C3, C7, C8orf34, CALHM2, CALM3, CALN1, CAV1, CAVIN2, CAVIN3, CBR1, CBX6, CCDC124, CCDC74A, CCDC85B, CCL2, CCND1, CCR10, CCT6A, CD151, CD248, CD2BP2, CD44, CD63, CD9, CDC37, CDC42EP1, CDC42EP2, CDH20, CDK2AP2, CEBPB, CENPT, CENPX, CFAP410, CFD, CFL1, CHPF2, CHRAC1, CHRD, CHST2, CHST9, CHSY1, CIB1, CISD3, CKAP4, CLIC1, CLNK, CLSTN3, CLTB, CMTM8, CNP, CNTNAP5, COA3, COASY, COL15A1, COL1A1, COL3A1, COL6A2, COMTD1, COPS6, CORO1B, CORO2B, COX7A2, COXFA4L2, CREB3, CRIP2, CRISPLD2, CSF1, CSF1R, CSMD1, CSRNP1, CST3, CTSA, CTSC, CUTA, CXCR4, CYB5R3, CYBA, CYC1, CYGB, DAD1, DCN, DCTN6, DDA1, DDAH2, DDIT3, DDIT4, DDT, DDX39A, DGKI, DISC1, DNAJB9, DPAGT1, DPM2, DPP6, DRAP1, DTX3, DUS2, DXO, EBNA1BP2, ECE1, ECM1, EDA, EDF1, EEF1A1, EEF2, EFCAB5, EHD2, EID1, EIF3G, EIF3I, EIF4A1, EIF4A3, EIF5A, ELOB, ELOF1, EMC6, EMD, EMILIN1, EML3, EMP3, ENO1, ENO2, ENPEP, ENTPD2, EPHA2, EPHX1, ERH, ESAM, FABP5, FAM110B, FAM20A, FAM43A, FAM50A, FARSA, FAU, FBLIM1, FBXL15, FBXW5, FERMT3, FHOD1, FJX1, FKBP10, FKBP14, FKBP2, FKBP8, FLT3, FLYWCH2, FTH1, FTL, FXYD5, FYRD1, G0S2, GABBR2, GADD45B, GAPDH, GAS1, GATM, GCLM, GET3, GGACT, GGT5, GLA, GLI4, GNB2, GNG11, GPAA1, GPAT2, GPER1, GPX3, GRIK1, GRIN3A, GRINA, GRN, GSS, GSTK1, GSTP1, GTF3C4, GTPBP3, GUK1, H1-0, H1-2, H2AC6, H2AZ1, H3-3B, HACL2, HAPLN3, HCFC1R1, HES1, HGF, HIC1, HILPDA, HINT2, HLA-A, HLA-C, HMBS, HNRNPA0, HNRNPA1, HNRNPH2, HOOK2, HOXB2, HRH2, HSD17B10, HSP90AB1, HSPA1B, HSPA5, HSPB1, HSPBP1, HTRA2, HYAL2, IDH3B, IDH3G, IER5L, IFI16, IFI27, IFI27L2, IFI6, IFIT3, IFITM2, IFITM3, IFRD2, IGFBP5, IGFBP6, IKBIP, IL32, ILF2, IMP4, IMPDH2, INAFM1, INSRR, IRF1, IRF2BPL, ISG15, ISOC2, ISYNA1, ITGAL, ITPKB, ITPRID1, JMJD8, JOSD2, JTB, JUNB, KANK3, KAZN, KCNC4, KCNJ6, KCNJ8, KCNQ1, KCNV2, KIFC3, KLF10, KLHDC8B, KNG1, L3HYPDH, LAMTOR1, LAMTOR5, LAPTM4A, LARP6, LDHA, LGALS1, LGALS2, LGALSL, LINGO2, LMNA, LRCH4, LRP1B, LRP4, LRRC32, LRRC9, LSAMP, LSM1, LSM10, LSM4, LSM7, LY6E, LYSMD2, M6PR, MAF1, MAGED2, MAGEF1, MAGEH1, MAP1A, MAP3K19, MAP3K8, MAPT, MARCKS, MATCAP1, MBD3, MCC, MCFD2, MCRIP1, MEF2C, MEST, MFGE8, MGAT3, MGLL, MGP, MGST1, MICALL2, MICOS13, MID1IP1, MIDN, MIEN1, MKRN3, MLF2, MMP14, MOB4, MOV10, MPDU1, MPG, MRGPRF, MRPL14, MRPL24, MRPL28, MRPL32, MRPL51, MRPL55, MRPS21, MRPS34, MRTO4, MSC, MT-ND2, MT1A, MT2A, MTCH1, MTX1, MTX3, MUS81, MVP, MXRA8, MYBBP1A, MYC, MYDGF, MYG1, MYH13, MYH6, MYL6, MYL9, MYO10, NAB2, NABP1, NACA, NALF1, NAT9, NAV1, NAXE, NBL1, NDUFAF3, NDUFB1, NDUFB7, NDUFS7, NDUFS8, NELFE, NEURL1, NGF, NHERF2, NHP2, NHSL2, NID2, NIP7, NOP10, NOP16, NOP53, NOTCH3, NPC2, NRG3, NRSN2, NT5DC2, NUDT22, NUPR1, NUTF2, OAF, OAZ2, OCEL1, OLFM2, OOEP, ORMDL2, OS9, OSBPL10, OSMR, OST4, OTUB1, OXA1L, P3H4, P4HB, PACSIN3, PAM16, PANK4, PCBP1, PCDH11X, PCIF1, PCOLCE, PDE10A, PDE7B, PDGFRB, PEA15, PEX16, PFDN2, PFDN5, PFDN6, PFN1, PGCKA1, PGRMC1, PHF5A, PHGDH, PHKG2, PHPT1, PI15, PIH1D1, PIK3C2G, PIP4K2C, PIP4P1, PITPNC1, PKM, PLA2G2A, PLAC9, PLCB3, PLCH1, PLEKHA4, PLEKHA6, PLEKHA7, PLEKHG3, PLIN2, PLIN3, PLK3, PLP2, PLTP, PMM1, PNKP, PNMA1, PNRC1, POLD2, POLR1F, POLR2J, POLR2K, POLR2L, POLR2M, PPA1, PPIB, PPP1CA, PPP1R14A, PPP1R16A, PPP1R18, PPP1R3C, PPP4C, PQBP1, PRDX1, PRDX4, PRELID1, PRKCSH, PRMT1, PROS1, PRR13, PRUNE2, PSAP, PSMA4, PSMA7, PSMB1, PSMB3, PSMB4, PSMB5, PSMB6, PSMC3, PSMC4, PSMC5, PSME1, PTDSS1, PTGES2, PTGIR, PTMA, PTMS, PTP4A3, PTPA, PTPRE, PTPRO, PUF60, PYURF, QPCTL, RAB26, RAB34, RAB3D, RAB5IF, RAB6B, RABAC1, RACK1, RAD23A, RAI14, RAN, RANBP1, RAPGEFL1, RARA, RARRES1, RASD2, RASSF1, RBFOX1, RBM42, RBM8A, RCC1, RCN1, RCN3, RELB, REV3L, RGS16, RGS3, RHBDD2, RHOC, RHOG, RHOT2, RIC8A, RNASE1, RNF139, RNF167, RNF181, RNF212B, RNF24, RNF5, ROBO2, RPL10, RPL10A, RPL11, RPL12, RPL13, RPL13A, RPL14, RPL15, RPL18, RPL19, RPL21, RPL22L1, RPL23, RPL23A, RPL27, RPL27A, RPL28, RPL29, RPL3, RPL31, RPL32, RPL34, RPL35, RPL35A, RPL36, RPL36AL, RPL37A, RPL38, RPL4, RPL41, RPL6, RPL7, RPL7A, RPL8, RPLP0, RPLP1, RPLP2, RPS11, RPS12, RPS13, RPS14, RPS15, RPS15A, RPS16, RPS18, RPS19, RPS19BP1, RPS2, RPS20, RPS23, RPS24, RPS25, RPS27, RPS27A, RPS28, RPS29, RPS4X, RPS5, RPS6, RPS6KL1, RPS7, RPS8, RPS9, RPSA, RRAGA, RTL8A, RUVBL2, S100A10, S100A11, S100A4, S100A6, SCAND1, SDC2, SEC24D, SEC61B, SEC61G, SELENOK, SELENOM, SEMA3A, SEPTIN6, SEPTIN9, SERF2, SERPINF1, SERPING1, SERPINH1, SERTAD3, SF3B5, SF3B6, SGMS2, SH2D3C, SH3BGRL3, SH3GL2, SH3PXD2A, SHC4, SHISA5, SHMT2, SIGIRR, SIRT6, SKIC2, SLC12A7, SLC24A2, SLC25A39, SLC25A5, SLC25A6, SLC29A1, SLC2A3, SLC2A4, SLC2A6, SLC35B2, SLC35F2, SLC39A1, SLC39A13, SLC39A7, SLC3A2, SLC47A1, SLC4A3, SLC52A2, SLC60A1, SLC6A9, SLC7A5, SMDT1, SMIM10, SMYD1, SNAPIN, SNCG, SNRPB, SNRPB2, SNRPD1, SNRPD2, SNTG1, SNX17, SOCS3, SOCS5, SORCS1, SPDYE1, SPDYE2, SPDYE5, SPNS1, SPON2, SPRY1, SREBF1, SRPRB, SRPX, SRPX2, SSNA1, SSR2, SSR4, SSTR2, ST3GAL5, ST8SIA1, STARD8, STING1, STPG2, STX4, SUMO3, SUSD2, SYDE1, SYNPO2, TAGLN2, TBC1D22B, TBCB, TBCC, TBX3, TBXAS1, TCEAL1, TCEAL8, TCEAL9, TCIRG1, TECR, TEX14, TF, TFPI, TGFB1I1, TGFBI, THBS4, THOC6, TIMM13, TIMP1, TINAGL1, TINF2, TLNRD1, TM4SF1, TMA7, TMED2, TMED9, TMEFF2, TMEM106A, TMEM115, TMEM132D, TMEM147, TMEM160, TMEM165, TMEM214, TMEM219, TMEM258, TMEM38A, TMSB10, TMUB1, TNFRSF12A, TNFRSF19, TNFRSF1A, TNFRSF1B, TNIP2, TOB1, TOMM40, TP53I11, TPGS1, TPI1, TPM2, TPPP3, TPRG1, TRAPPC1, TRAPPC2L, TRIR, TRMT112, TRPC3, TSEN34, TSPAN15, TSPAN16, TSPO, TSSC4, TTC7A, TTYH1, TUBA1A, TUBA1B, TUBB, TUBB2A, TUBB4B, TUBG1, TUFM, TUSC2, TXNRD1, UBA52, UBASH3B, UBB, UBL5, UBQLN2, UBXN1, UQCC3, UROD, USP39, VASN, VASP, VIM, VMA12, VSIG2, VSIR, WDR18, WDR45, WDR46, WDR54, WDR55, WDR74, WDR77, YBX1, YIF1A, YWHAH, ZFAND2B, ZFP36, ZNF219, ZNF22, ZNF331, ZNF385A, ZNF521, ZNF90

Column: NIHMS1835045-supplement-Supp_table_28_1.xlsx-LMNA_control-Gene
Caption: SMC2, Fig. 3A, Table S22 were identified. DEGs across all states (Fig. S15, Tables S23-**28**)
Genes (61): AFF2, AFF3, AKAP12, ATP10A, ATP12A, ATP1B3, BACH2, BCL2, BCL6, BICC1, CARMIL1, CASTOR1, CCND3, CENPU, CLMN, CTDSPL, ELN, FBXO32, FKBP5, FOS, GATA6, GBP4, GPC6, HBA1, HBA2, HBB, HBM, IL1RAPL2, KALRN, KCNB1, KCNQ3, KSR2, LINGO1, MAPK8IP1, MARCHF3, MYL2, NPPA, NPPB, NR4A1, NTRK3, PDK4, PHLDA1, PIP4K2A, PLCB1, PLD5, PPP1CB, PRKCE, PTGDR2, PTPN14, RASD1, SAMHD1, SORT1, SPOCK1, SRSF3, TIPARP, TMEM38B, TMTC1, TOX2, XYLT1, ZBTB16, ZFAND5

Column: NIHMS1835045-supplement-Supp_table_28_1.xlsx-PKP2_control-Gene
Caption: SMC2, Fig. 3A, Table S22 were identified. DEGs across all states (Fig. S15, Tables S23-**28**)
Genes (62): ABHD3, ADH4, AFF1, AFF2, AFF3, ANKRD33B, ANKS1B, ARAP2, ATL1, ATP10A, BACH2, BCL6, BICC1, CARMIL1, CCL3, CCL4, CCND3, CLMN, CPEB3, CPM, DUSP1, ELN, FBXO32, FKBP5, FOS, GPC6, HBB, KCNB1, KCNQ3, LIMD1, LINGO1, MAST1, MED22, MT2A, NFIA, NLRP7, PDK4, PHLDA1, PLCB1, PLD5, PLPP3, PPP1CB, PTGDR2, PTPN13, PTPN14, RASAL2, RASD1, RHOB, SCN7A, SDK1, SGIP1, SLC26A3, SLC35G2, TENT4B, TEX11, TIPARP, TMEM38B, TMTC1, VCL, VWA3B, ZBTB16, ZFAND5

Column: NIHMS1835045-supplement-Supp_table_28_1.xlsx-PVneg_control-Gene
Caption: SMC2, Fig. 3A, Table S22 were identified. DEGs across all states (Fig. S15, Tables S23-**28**)
Genes (20): BICC1, CSMD1, FBXO32, INO80D, ITGB5, KCNQ3, LINGO1, MCF2L, MZF1, NPHS1, NPPB, PLD5, PLOD1, RAPGEF4, RASGEF1B, SLC26A3, SLC27A6, SLC30A10, SYBU, TMEM51

Column: NIHMS1835045-supplement-Supp_table_28_1.xlsx-RBM20_control-Gene
Caption: SMC2, Fig. 3A, Table S22 were identified. DEGs across all states (Fig. S15, Tables S23-**28**)
Genes (28): ADAMTS1, AFF3, AKAP12, ATP1B3, BAIAP2L2, C11orf96, FBXO32, FKBP5, FOS, GPC6, ID3, ITGA8, MT2A, NR4A1, NTRK3, PAK5, PDK4, PHLDA1, PLCB1, PLPP3, PPP1CB, RASD1, SERPINE1, SRSF3, TAS1R1, TIPARP, TMEM38B, XYLT1

Column: NIHMS1835045-supplement-Supp_table_28_1.xlsx-TTN_control-Gene
Caption: SMC2, Fig. 3A, Table S22 were identified. DEGs across all states (Fig. S15, Tables S23-**28**)
Genes (29): ACTA1, AFF3, ARL4A, ATL1, ATP10A, BACH2, BICC1, CAPG, CARMIL1, FBXO32, FKBP5, IL1RAPL2, MB, MYBL2, MYL2, NPPA, NPPB, PHLDA1, PLD5, PPP1CB, PRPF19, PRRG4, PTGDR2, SCN7A, SERPINE1, TIPARP, TMEM191B, XYLT1, ZFAND5

Column: NIHMS1835045-supplement-Supp_table_66_1.xlsx-control_LMNA-Gene
Genes (85): ABCA8, ACACA, ACSS2, ACTN1, ADAMTS17, ADAMTSL3, BHLHE40, BMPER, C8orf34, CAP2, CCL2, CHI3L1, COL15A1, DCLK1, DGAT2, DOCK8, EGFLAM, ELANE, ELOVL6, EYA1, F13A1, FAM241A, FASN, FGF7, FHOD3, GNA14, GPC5, HES1, HPSE2, INPP4B, ITGBL1, ITIH5, KANK4, KAZN, KCNAB1, KCNE1, KIAA1755, LBP, LPIN1, LRP1B, LRP4, LSAMP, MAP3K8, ME1, MEF2C, MEST, MIDN, MT-ATP6, MT-CO1, MT-CO2, MT-CO3, MT-CYB, MT-ND1, MT-ND3, MT-ND4, MT-ND5, MT1G, NAMPT, NID2, ODF2, OLFM2, OSMR, PCBP3, PDE10A, PDE1C, PDGFRB, PLA2G2A, PLCXD3, PNPLA3, PRICKLE1, PTX3, RAB20, RIPOR3, RRBP1, RTN4RL1, S100A4, SEPTIN9, SLC1A3, SLC2A5, SLC4A4, STEAP4, STOX1, TNS3, WIPF3, ZBTB7C

Column: NIHMS1835045-supplement-Supp_table_66_1.xlsx-control_RBM20-Gene
Genes (19): CHI3L1, F13A1, FOXK2, INSIG1, KAZN, LBP, LPIN1, LRP4, MT-ATP6, MT-CO1, MT-CO2, MT-CO3, MT1A, MT1B, MT1G, MT1M, RAB20, SH3RF3, SLC1A3

Column: NIHMS1835045-supplement-Supp_table_37.xlsx-Sheet1-MO_CD16__gene_symbol
Caption: (MP), monocytes (MO), conventional dendritic (cDC1 and cDC2) and proliferating myeloids (Figs. 4A, S23-27, **Tables S37**)
Genes (98): ADGRE2, ADGRE5, ANKRD44, AOAH, B2M, BACH1, BIN2, CCDC88C, CD55, CDH23, CHST15, CLEC12A, COTL1, CPPED1, CSGALNACT2, CTSS, CYRIA, CYTIP, DIAPH1, DOCK2, DOCK5, DOCK8, ERGIC1, EXT1, FCGR3A, FCN1, FGR, FRY, FYB1, FYN, GCH1, HCK, HIPK2, IRAK3, ITGA4, ITGAL, ITGAX, KCNAB2, KYNU, LCP1, LILRB1, LILRB2, LRRK2, LST1, LYN, LYST, MTSS1, MYO1F, NAAA, NAMPT, NEDD9, NFKBIZ, PAG1, PILRA, PITPNC1, PLXNC1, POU2F2, PRAM1, PRKCB, PRKCE, PTK2B, PTPRC, PTPRJ, RAP1B, RAP1GAP2, RIPOR2, RNF144B, RNF149, S100Z, SAMSN1, SAT1, SCLT1, SH2D3C, SIPA1L1, SLC11A1, SLC25A25, SLC8A1, SMAP2, SSH2, STK10, STK17B, SVIL, TAOK3, TBC1D8, TBXAS1, TCF7L2, TMEM131L, TMTC1, TNFRSF1B, TUT7, UBASH3B, UTRN, VMP1, VSIR, WARS1, WSB1, XYLT1, ZEB2
